Gene lists read by software from the paper's tables and supplementary files (Rummagene). Names were converted to human gene symbols, whatever the organism studied; row order is not kept.

Genes (8): GCG GCK INS NES PAX4 PDX1 RFX6 SST
Column: 13287_2022_3048_MOESM1_ESM.docx-2-Unnamed_0
Caption: study was obtained from the Ethical Committee of the University of Mansoura (IRB: R. 2**1**)  Additional file 1. Data S1: Donor HLA typing. Data S2: List of human gene-specific primers used in real time PCR. Data S3: Quantitation of Insulin- and c-peptide-positive cells by flow cytometry. Data S4: Preparation of samples for quantitation of immune cells by flow cytometry. Data S5: Immunophenotyping of donor cells. Data S6: Trilineage differentiation of AT-MSCs. Data S7: Relative gene expression of differentiated AT-MSCs obtained from 3 donors. Data S8: Posttransplant monitoring: body weight, postprandial blood sugar, human and mouse insulin. Data S9: Immune cell subsets in blood, spleen and bone marrow

Paper: PMC9327173
